Paper: PMC6392112
Source: Rummagene, which extracts columns of genes from supplementary tables. Genes are given as human symbols even where the study used another organism, and not in the table's order.

Column: STEM-36-1535-s001.docx-0-MAIN_EFFECTS_TABLE
Caption: CRX and RCVRN (p ≤ .001). These effects are summarized in Supporting Information Table **S4A**  Table S4. (A): Table showing significant single interactions on gene expression for design 1. (B): Table showing two way interactions for design 1  Click here for additional data file
Genes (5): PROX1, RPE65, MITF, RCVRN, VSX2

Column: STEM-36-1535-s002.docx-0-MAIN_EFFECTS_TABLE
Caption: MATH5 and VSX2, which had an extended lower range of outcomes (Supporting Information Table **S5A**)  Table S5. (A): Table showing significant single interactions on gene expression for design 2. (B): Table showing two way interactions for design 2  Click here for additional data file
Genes (5): MITF, RPE65, VSX2, CRX, PROX1

Column: STEM-36-1535-s009.docx-0-Gene
Caption: Foster City, CA with SYBR Green (Promega). Each primer (listed in Supporting Information Table **S1**)  Table S1. The DNA sequence of oligonucleotides used in the qRT‐PCR analysis  Click here for additional data file
Genes (9): GAPDH, PROX1, NRL, VSX2, RPE65, RLBP1, CRX, LHX1, RBPMS
